Gene lists read by software from the paper's tables and supplementary files (Rummagene). Names were converted to human gene symbols, whatever the organism studied; row order is not kept.

Genes (6): C2, C3, C4A, C5, C6, C7
Column: jmir_v19i1e13.nxml--Identifier
Caption: and indication of future studies. For this purpose, the quality was evaluated according to **Table 2**  Quality assessment criteriaC1C2C3C4C5C6C7

Paper: PMC5251169
